Paper: PMC6664682
Gene lists read by software from the paper's tables and supplementary files (Rummagene). Names were converted to human gene symbols, whatever the organism studied; row order is not kept.

Column: fgene-10-00616.nxml--Gene
Caption: genetic associations such as cohorts, odds ratios, P-values, and sample size are presented in **Table 1**  Loci reported to be involved in HCMV and related disease susceptibilityIGHG1AGBL1CD53EFCAB4BFREM2MCPH1TTC7BLOC728667 or LINC00596TLR2TLR4TLR9DC-SIGNMBL2PDCD1/PD-1IFNGIFNL3/IFNL4IFNL3/IFNL4/IL28BIL-10IL-12BMICAIL-7CCL2 (MCP1)CCR5CD209(DC-SIGN)SDC2KIR2DS4STAT4FOXP3IL-10R1 (IL10RA)CXCL12 (SDF1)TNFIL1AIL1BIL6
Genes (25): AGBL1, CCR5, CD209, CD53, CRACR2A, FOXP3, FREM2, IFNG, IL10, IL12B, IL1A, IL1B, IL6, IL7, KIR2DS4, MBL2, MCPH1, MICA, SDC2, STAT4, TLR2, TLR4, TLR9, TNF, TTC7B
